Paper: PMC3216539 (part 3 of 3)
Gene lists read by software from the paper's tables and supplementary files (Rummagene). Names were converted to human gene symbols, whatever the organism studied; row order is not kept.

Column: srep00052-s3.xls-Module_4-CTNNB1
Caption: Supplementary InformationDataset 3
Genes (451): SLC25A3, PDGFA, DLGAP2, TRIM39, GABBR1, PDCD6IP, YWHAG, VPS13A, ICAM3, SHC2, RIMS1, HCK, YES1, KRT1, RPS6KB1, BICRA, NUMBL, DKKL1, EPS15, CLNK, CDC27, RPP38, PIK3R1, SRC, TTYH3, HSPA8, HNRNPF, GRB10, FANCA, YWHAB, KIT, PTPN2, PTEN, FASTKD4, UBA1, PDGFB, EXTL3, BCL2L1, MED28, TNS4, PTPN22, KIDINS220, APC, ECT2, MAP4K1, DLGAP3, FCGR1A, PEX19, NXPH3, ID4, PTPRK, CRKL, INSR, SLC3A2, JAK2, VAV1, SHC1, HNRNPH1, EFNB1, PEBP1, SLC23A1, NEK8, PUF60, SNX12, F2RL2, MSH5, PTPRJ, WNK2, RRAS, RASA1, PFKFB1, APOA1, CD22, SOS2, SNX17, CRK, GNS, LEO1, ACAP1, MYLK, PTPN3, ASB16, POLR1B, HEXA, PCDHA7, PRLR, SELENON, CDON, TRIM29, AHSG, UBE2D2, CENPA, GTF2IRD1, EFS, CHRD, FLNB, PDIA2, BLK, DLGAP4, ATRX, DOK4, GRIP2, SLC25A5, FAU, LRBA, DLGAP1, SYNJ2, CBL, DLX4, GSTZ1, KRT14, MAPK3, RPS6KA4, ZZEF1, EFNA5, FCGR2A, SEMA7A, TLN2, RTN4, PTK6, SCG2, CDH2, ANKS1A, CAV2, PTPRG, ZFYVE9, ITGB2, MIA2, SORBS1, APOL5, KMT2B, EEF1A1, INS, DNASE1L2, SKP1, COPS3, GRB14, CSK, PTPN9, CSDC2, HCN4, DTNBP1, KIF13A, LRRC59, CALM1, NR5A1, ARAF, TXN, DAPK1, APBB1, ABI2, NPVF, TLN1, BTC, TNK2, LRP2, HIPK3, AKAP6, CACNA1F, BMP8B, SYK, BMX, ATP6V0C, CP, EPX, PFKM, LIG3, SH2B1, GTF3A, FOXF2, INPP5D, CAST, NFASC, CTNNBIP1, SHANK2, CDAN1, GLIS2, YWHAH, CYTH1, SNX3, PNN, ERBIN, SF3B4, FAM110A, ATP5F1C, TMEM74B, FKBP2, SH2D1A, BAZ2A, DOK5, CUL7, ICAM2, ICAM1, PKP2, ATM, DUSP7, PAX3, PKD1, ABR, IGF1, ERBB3, ASAP2, MAPK8IP2, APBB3, NFS1, MAD2L1, LPL, PIK3C2B, TGOLN2, AREG, BCAR1, XPOT, P2RX7, PLCG1, RET, NTRK1, CTNND1, ERBB4, IRS2, ITGAL, PRX, NCK1, YWHAQ, SGK1, MAP4, PDGFRA, PTPN1, ABL2, ERBB2, MAPK8IP1, CBLB, RTL8C, CSF1R, TUBB, MYRIP, RAPGEF1, SHC3, ATP5F1B, CSF2RA, SLC22A3, TPSB2, ABL1, PTPRO, BRCA2, SLC23A3, CCKBR, S100A4, HCN2, CSMD2, RANBP9, STAM2, PTPRB, LCP2, YWHAE, SEC13, PTPRC, C1QA, EPHB4, DOCK3, RABGEF1, GRB2, NKX2-1, CISH, PDPK1, FYN, PARD3, BRPF3, OGN, SH2D2A, ABI1, TP73, BRD4, PTK2, SFN, CDC42, EGF, HOXC10, CKAP5, GAB2, CNTNAP1, S100A11, GAB1, H1-4, TLR2, HIC1, NCKIPSD, APBB2, CELSR3, EGFR, RIN1, RAD51, DDX41, VPREB1, ABCG5, PTPN12, PTPRR, VAV2, NEK3, HOXC8, PXN, GH1, DNM3, CRP, SP1, SPEN, RABGAP1, SNX1, C1QB, KITLG, CDKL5, C1S, PTPRH, CUL1, CYP4F2, FLACC1, MEPE, DNM1, PTK2B, RPL13, DENND2B, SH2B3, SOS1, SCARF2, TPSAB1, EPB41L3, AIRE, FCGR2C, PTPN6, RUNX3, BTRC, TULP4, CTNNA1, KRT5, CSDE1, GHR, NOTCH3, GSX2, PHLDA3, CKAP4, BCL9, RBX1, DNAJA3, CDH5, STAT3, IGF1R, GRK2, DAG1, NGFR, NBEA, FES, DUSP15, OSBPL5, ACTN4, C1R, TSKS, EPHA2, NELFB, SLC24A1, PHB2, CDCP1, SH3KBP1, STAT5B, NGF, PALM2AKAP2, ORC1, CNTFR, KRT6A, TUBA4A, ASAP1, GULP1, CHAF1A, PIK3C2A, TGDS, MED14, PLCG2, TMPO, CMTM8, PTPRE, NCKAP5, RHOB, IRS1, CPXM1, CD2AP, TLR3, RGS20, FYB1, LTBP2, SH3BP1, SLC5A1, PRICKLE3, PHACTR2, MUC1, FCGR2B, TPX2, PPP3CA, FOXH1, DNM2, ELK3, SLA, DOK6, SGSM2, C1QC, APBA3, KRT17, MS4A1, TGFA, PKP4, PECAM1, POLD1, LEF1, TCF7, SH3BGRL, FCGR3B, SORBS3, IRS4, EIF2B3, KIFC2, PRKCD, NUMB, WASF1, PTPN4, ANKS1B, TUSC2, ALCAM, GPR45, SSTR2, PIK3R2, TLR4, DAAM1, RIN2, ADAM15, FCGR3A, TERF1, GAD1, PDGFRB, G3BP2, TUBA1A, LGALS9, C6, RIN3, SUV39H2, ATP1B1, TCF7L2, LYN, SHANK3, SNX8, RDX, ATXN10, ZC4H2, UHMK1, CBY1

Column: srep00052-s3.xls-Module_8-KCNMA1
Caption: Supplementary InformationDataset 3
Genes (31): DLG2, SNTA1, DISP3, UTRN, SLC12A3, EEF1G, APPBP2, ABCC1, SLC22A8, CA2, ARHGEF12, KCNJ11, ABCA1, SNTB2, ARHGEF11, LIN7B, ANKZF1, SNTB1, ABCB11, SLC22A11, USP42, GP9, DTNB, DLG3, ABCC3, PANX1, SLC22A6, ABCC2, KCNN4, ABCC9, KCNJ5

Column: srep00052-s3.xls-Module_10-CXCL12
Caption: Supplementary InformationDataset 3
Genes (12): CXCL9, CXCL10, DPP8, CCR10, ADA, CCL11, CCR5, CCR4, GPC2, CXCL11, CXCL2, DPP4

Column: srep00052-s3.xls-Module_11-OPRM1
Caption: Supplementary InformationDataset 3
Genes (5): NHERF1, OPRD1, GABARAP, GABARAPL1, OPRK1

Column: srep00052-s3.xls-Module_12-GABRB1
Caption: Supplementary InformationDataset 3
Genes (33): GABRE, TSPO, GABRR1, GABRA6, GRIA1, GABRG2, CACNA1G, GRIA2, GABRG3, GABRB3, GABRR2, GABRQ, MME, GABRG1, GABRA3, CXCR2, GRIK2, NSF, CHRNA4, GABRB2, GRIA3, GABRR3, UBQLN4, FAAH, GABRP, GABRA5, UBQLN1, PRKACA, GABRA1, GABRD, GABRA2, CHRNA7, GABRA4

Column: srep00052-s3.xls-Module_13-AVPR1A
Caption: Supplementary InformationDataset 3
Genes (117): KCNK2, HTR2B, NDUFS6, KCNIP1, CHRM2, HRH1, SLC7A3, CHRM3, SYT1, CHRM4, KCNN2, PPP1R9B, KCNIP2, PPARA, PAH, HTR1B, TOP1MT, DRD4, HMGCR, HTR3A, HTR7, ACSL4, HTR1A, NDUFC2, CDC73, FLNC, NME2, GSTK1, SCN9A, MAGI2, ADRA1D, PDE1A, RAD51C, CYP51A1, KCNJ12, BCL6, HTR1D, CALY, KCNH6, STAC3, ADRB2, CABP1, NALCN, CACNA2D1, DRD2, USP33, KCNN3, SLC6A3, CACNG1, APBA1, AVPR2, KCNH7, KCNMB2, CNBP, TBL3, HTR2A, ADRA1B, KCNMB3, ATN1, ADRA2C, FASLG, PPARGC1A, CACNB2, HTR2C, MRFAP1, CATSPER2, SCN10A, MPDZ, KCND2, CACNB4, STARD13, CHRM1, CACNB3, HTR6, PDE1B, CATSPER1, KCND3, CACNA1B, TBP, NOS2, KCNH2, DRD1, MAGI1, KCNMB4, VCAM1, CACNB1, FLNA, ABCC8, VEGFA, HTR4, PPARG, TRO, DRD3, MAP1A, CACNA1S, HRH4, EIF2B1, ADRA2B, ADRA1A, CACNA1C, CACNA1A, CACNA2D3, CHRM5, KCNN1, SMARCD3, ADRA2A, GEM, CACNA1I, MED31, SLC6A2, ADRB3, LAMP2, CALM1, ADRB1, RHOH, CACNA1D, BMP1

Column: srep00052-s3.xls-Module_16-PGA3
Caption: Supplementary InformationDataset 3
Genes (131): ASIC2, SERPINE1, DHODH, SERPINC1, KLK1, PF4, PLA2G2E, ITGB3, INPP1, TYMS, EDNRA, RNF2, ASMTL, SNTG2, F8, PROS1, FGG, SCNN1D, PLAU, HERPUD1, PTGIS, HPSE, PLAUR, SERPINB6, CD4, ALB, CD3D, CA3, FGB, COPS5, SLC6A4, CYP11B1, P2RY12, CYSLTR1, AKR1C1, IMPA1, ACE2, CA1, COPS6, ALOX5, LCN2, F9, NRIP1, XDH, NR3C1, DHFR, ASIC1, LIG1, PTGS2, CTRB1, PRSS1, PROCR, ABCC4, CA14, PTGDR2, PTGIR, ITGB1, NR3C2, SELPLG, CMPK1, VWF, GP1BA, RBBP6, PPP3R2, TDO2, TACR1, SCNN1B, KCNJ1, CALM3, SLC12A2, VKORC1, EDNRB, IMPA2, SLC12A4, F5, ITGA2B, F2R, ITGAV, SCN5A, SMARCC1, SQLE, ORM1, CACNA1H, SCNN1A, OXSR1, COTL1, MMP9, ACE, CACNA2D2, PTGS1, CAV1, TP53BP1, NISCH, RAP2A, TNS2, NEDD4, PLG, KLK6, GGCX, ABCB1, SCN1A, FDX1, GLRA1, SERPINB2, SURF2, SLC12A1, F2, THBD, FN1, KCNK1, RPS6KA5, PRRC2A, KCNK6, TPO, CYP19A1, RGS12, SERPINA5, PTGR2, NR1I2, ATF7IP, HRH2, DMTN, SCNN1G, CA4, ADAMTS13, FGA, BGLAP, VTN, SLC12A5, PICK1, SELP

Column: srep00052-s3.xls-Module_19-HBA1
Caption: Supplementary InformationDataset 3
Genes (21): PDE6H, PRKG1, PDE11A, PDE4D, PDE3A, PDE5A, PDE7A, NT5E, ADORA2A, ADORA2B, PDE4A, ADORA1, DISC1, PDE4C, PDE4B, PDE7B, ADORA3, ITPR1, NAMPT, AKAP12, PDE6G

Column: srep00052-s3.xls-Module_20-PNLIP
Caption: Supplementary InformationDataset 3
Genes (41): PREX1, RHEBL1, PIM1, TELO2, PRKCA, EIF3B, PRR5, PRKCB, RICTOR, MTOR, PRR5L, EIF4E, AKT1S1, RHEB, UBC, SEC14L3, RALBP1, SEC14L4, RPS6KA2, GIPC1, PRKCE, SEC14L2, ABCG2, MAPKAP1, RPTOR, TYK2, RAC1, EIF2S1, RPS9, PATJ, LIPF, DGKA, NCBP1, BRAF, PREX2, MLST8, AKAP5, JAK1, DEPTOR, NCF1, TRIM41

Column: srep00052-s3.xls-Module_21-IL1B
Caption: Supplementary InformationDataset 3
Genes (30): NLRC4, FGFR3, DMD, FGFBP1, OSTF1, NLRP1, FGF13, FGFR2, NOD2, IL1R1, FGFR1, IL1A, DNAJB6, THRAP3, TJP1, RAF1, FGF2, CASP1, FGFR4, CLEC3B, RPS19, HSPA4L, OTUD4, KRT8, MARCHF11, KRT18, CLN5, DSP, USP32, GJA1

Column: srep00052-s3.xls-Module_22-NOS3
Caption: Supplementary InformationDataset 3
Genes (133): SMARCA4, SIN3A, MED25, BTF3, STAT5A, HCFC1, PPP5C, KAT7, SMAD3, AHR, SMARCC2, SMARCD1, CCR1, NPM1, PPP1CC, CCL2, MTA1, ESR2, ADAM10, BAG1, TMF1, KLK3, MED17, ETS1, NQO1, SPDEF, ATAD2, PRDX1, PARK7, RBBP5, PSMB9, TP53, COL1A2, WDR5B, BCL11B, MED1, NCOA4, CCND1, MED29, RUVBL1, NCOR2, GNRHR, FHL2, HDAC2, DAXX, RAN, UBE2I, CTDSP2, EP300, CHD9, PGR, MBD1, FHL1, ESR1, PIAS3, NR1H4, SMAD2, ING1, HDAC1, MYBL2, CDK7, CCNE1, CCR5, THRB, NSD2, FOXO3, RAC3, DDC, ARNT, DEK, NCOA1, VAV3, CUEDC2, AR, JDP2, CIAO1, PAGR1, CYP11A1, RFX5, NCOA3, NOSTRIN, FOXM1, RXRA, SIN3B, PA2G4, HIF1A, EDF1, SMAD9, MTA3, NR2C2, GRIP1, MTA2, BRMS1, SAFB2, MED8, JMJD1C, TGFB1I1, CCR2, ZBTB17, RNF14, GTF2F1, GAK, PRMT2, FOXO1, HDAC10, PNRC2, NR2F1, SRD5A1, SIRT1, NCOA6, KDM1A, BRCA1, APPL1, ASH2L, NCOA2, RB1, PRKD2, CNOT1, EED, AIP, SMARCE1, PIAS1, RCOR1, PPARD, UBE3A, CCNH, NCOA7, THRA, TMPRSS3, MDM2, CIRSR, SUV39H1, IFI16

Column: srep00052-s3.xls-Module_23-DBH
Caption: Supplementary InformationDataset 3
Genes (70): IGSF21, PSME1, LRSAM1, TUBB2A, TRAF2, EPPK1, FEZ1, PTPRN, ALDH2, PNO1, ARL15, CHD3, SAT1, SPOP, DLST, HEATR1, RARA, CRMP1, CEP126, FHIT, RARG, NR0B1, PTN, CHGB, ALDH1A2, SLC35F6, RBM48, PAFAH1B3, DENND10, FANCI, MAPK14, RIC8A, UNC119, RPLP1, C7orf25, PFN2, RXRG, TRDMT1, KAT5, PTPRS, ITSN1, RAB35, MAP3K5, GPRC5A, ERG28, RARRES1, ITGB3BP, ALDH1A1, PLA2G2A, AGO3, SUMO2, GSTP1, RPA2, UBR1, RORA, PSMD11, SNRPA1, SETDB1, SERPINB9, UBE2D4, LAMA4, UTP14A, RABAC1, TK1, ALOX12, EIF6, STX1A, EIF4A2, RXRB, DDX24

Column: srep00052-s3.xls-Module_25-MAT2A
Caption: Supplementary InformationDataset 3
Genes (262): AKR1B1, PAK2, RRM2B, MTNR1B, PPME1, PSMB10, CHM, RELA, PSMC6, STK26, PSMD4, ZNF253, TRAF3IP3, TCP1, FASN, PPP2R5C, S100A8, GLO1, PSMA1, PSMA6, AGTPBP1, CEP43, PSMD2, ZAP70, RPL7, MTNR1A, GZMA, PSMB2, SIK2, VHL, RIPK2, AGO2, PSMB8, PFDN6, PRR14, PPP2R2D, PSMB1, MAPK13, TNFRSF10D, SLMAP, ATG5, CTTNBP2, VBP1, HPRT1, TNFRSF1A, ACTR6, IGBP1, MAP3K8, MYC, ADRM1, ISYNA1, MARK4, CCT4, ACTB, ATP6V1A, KISS1R, POMP, TAB1, MCC, TRADD, PRSS23, CRYZ, ANKLE2, CCNA1, DARS1, ARF6, CANX, KAT2B, SLC2A1, NTAQ1, HSP90AB1, PPP2R5D, ANXA1, PASK, HTR1E, HUS1, SMAD1, SGO2, PPP2CA, PPP2R5A, EZH2, DOCK5, AGTR1, MOB4, PSMB3, MAP3K3, STRN, TNFRSF1B, RAD23A, GNAQ, PRAF2, ANXA2, DSTYK, NFKB1, MRPS26, USPL1, EIF2AK3, TOP2B, PSMC5, FGR, TUBB1, RIOK3, EPB41, AGO4, NEK6, TSC22D1, UCHL5, PSMA2, CCT3, TAP1, PPP4C, CDKN2A, PPFIA1, PSMB5, ELF3, RAD23B, POR, FKBP1A, SMURF2, CD40, MAP3K4, PFDN2, PRKAA1, CSNK2A1, PPP2R1A, TBK1, STK25, PPP2R3B, PSMB4, BAG6, PSMD6, TRAPPC3, USP14, APP, PPP2R2C, SIRT3, TNIK, FTSJ1, TRIP13, TAB2, PAX7, FKBP8, PRR14L, STUB1, TSC22D4, ARRB1, MAOA, PAAF1, FANCC, MAP3K14, TFE3, BCAR3, PSMC3, NUAK2, STRN3, FAM107A, PSMD1, YWHAZ, CSMD1, HLA-B, PRKCI, TPT1, NKD1, PPP2CB, PFDN5, SSR1, RRM2, PSMC1, NFKB2, USP25, PRTFDC1, PSMC4, CCT7, CCT6A, PRKAB1, EIF1B, RPS3A, PSMB7, DST, PPP2R2B, LRIF1, MAP3K7, PPP2R1B, PSMD13, RIPK1, PTPA, PPIA, EIF6, XRCC5, PSMA3, PSMD8, SERPINA1, STRN4, IKBKB, HSP90AA1, PPP2R5E, IP6K2, HSP90B1, PSMD14, PRNP, CDC37, CYCS, NFKBIA, EPRS1, PPP2R2A, SGO1, CCT5, TNFRSF14, NOD1, IKBKG, HLA-E, SPNS1, MAP3K1, RASSF1, DCP2, DYNC1I1, NFKBIE, STK24, CCT2, CCT8, TRPV4, TRAF1, RRM1, CASP4, PTGES3, CTTNBP2NL, CHUK, PPP2R5B, PRR13, SUPT5H, NFKBIB, UBLCP1, TGFBR1, PDIA3, GABARAPL2, PSMD5, RIF1, IKBKE, SIKE1, STRIP1, PPFIA3, PPFIA2, ATP1A1, ILK, WRAP73, ARRB2, RIPK3, PSMD10, TRAF6, PINX1, SNX6, NDRG1, LSM1, PPM1B, CALR, STK11, RACGAP1, PSMD7, PDCD10, SAP18, TMBIM4, CDK4

Column: srep00052-s2.xls-Module_1-Module_1
Caption: Supplementary InformationDataset 2
Genes (39): NOP2, H1-2, DDX5, HNRNPC, HNRNPU, TOP2A, NUCLEOLIN, NKX3-1, DDX21, SF3B1, HNRNPA1, PRKDC, MKI67, TCF4, HNRNPA2B1, DDX17, SRSF1, MGST3, TOP1, H1-10, NAT10, SNRNP200, RANBP2, ELAVL1, DHX9, HNRNPR, TCOF1, F10, HNRNPL, SFPQ, PRPF8, DDX23, FBL, EFTUD2, NONO, PIN1, TOPBP1, HNRNPA3, HNRNPK

Column: srep00052-s2.xls-Module_2-Module_2
Caption: Supplementary InformationDataset 2
Genes (91): LCK, NIF3L1, BLVRA, DEAF1, CASP8, MAT1A, OBI1, VTA1, NUCB2, HSD17B4, BICD1, KCNMB1, SMARCA2, FIP1L1, NPPB, SPICE1, SF3A1, APAF1, H1-6, CBS, XPO6, HID1, IMPDH2, PACSIN3, MAP2K5, NUDT18, MAPK1, BIRC7, DHX36, CTSD, IER3, AXIN1, ID2, PSEN1, MAP2K1, CERT1, BIRC2, YBX1, IGF2BP1, ACLY, SMYD2, PLEKHF2, XIAP, DMWD, PARP1, BCL2, TUBG1, KRABD3, QPCTL, CASP9, AKT3, FUS, DDX3X, UPF3A, RPF2, NBR1, MAT2B, GYS1, ELP1, GEMIN4, STRAP, YBX3, AMD1, MBP, AKT2, DDX20, CASP3, SRM, MYCN, GAPDH, RGS22, POLR2B, GNMT, GSK3B, DUSP1, GSKIP, SNRNP70, MAPT, NIN, AKT1, JUN, EWSR1, ARR3, IFI35, ELK1, NMT2, CAMLG, PEA15, WNK3, FXR2, PCM1

Column: srep00052-s2.xls-Module_3-Module_3
Caption: Supplementary InformationDataset 2
Genes (122): TJP3, LPAR2, GOPC, VPS4A, GRN, RYR2, CLCN3, ELOC, BCAP31, ELOB, CSTB, FLOT2, MS4A5, BCHE, S100A7, RYK, PDCD6, XPO1, CLTCL1, TMOD3, PCMT1, FAT1, SFXN3, THEM6, HAX1, SORL1, CALU, CLCA1, HDAC9, BCR, HSPA1L, CSE1L, AP1B1, EMD, CD59, SNX4, USF1, VCP, HDAC4, HDAC3, SEC61A1, MUC13, LIN7C, RACK1, CAPNS1, KPNB1, S100A9, DNAJA2, TMEM43, NHERF2, ATP2A3, WSB1, ATAD3A, LMNA, LGALS3, HSPA5, COPB1, SLC9A2, RCN1, ATP2A2, CFTR, EXO1, DAB2, CAPRIN1, LRRFIP2, ETV6, ENO1, EPS8, PSME2, WFS1, IPO7, ACADSB, CLINT1, DERL1, ATXN2L, TIAM1, MUC2, SPTLC1, PLEKHA6, HSPB1, B3GNT9, HSPA2, LIMA1, SQOR, EPCAM, RNF5, NCOR1, COLQ, FAM120A, AHSA1, AIFM1, REPS1, PDZK1, GNAI2, APOA2, RCN2, CDH1, SNX9, IL1RAPL1, TFG, ACHE, LMO7, LGALS4, HSPA9, CEP170, SVIL, HSPD1, TRIP12, ABAT, HCLS1, ADCY8, PLD2, XPNPEP3, TPM3, DNAJB1, SH3BGRL2, DNAJA1, USP19, CLTA, SEC61A2, PSAP, GNA11

Column: srep00052-s2.xls-Module_4-Module_4
Caption: Supplementary InformationDataset 2
Genes (451): DUSP7, FCGR1A, PFKM, DNAJA3, RAPGEF1, ZZEF1, BTC, BICRA, CBL, PTPN2, TPSAB1, KIF13A, SP1, COPS3, SCARF2, PTPRC, MYLK, CSDC2, CKAP4, CBLB, DNM3, KRT5, DENND2B, TNS4, YWHAE, NGFR, PTPRB, TLR3, PIK3C2B, SNX12, G3BP2, PHACTR2, SLC23A1, PTPN22, LRBA, EIF2B3, NCKIPSD, GAB2, DUSP15, PFKFB1, RRAS, CRP, KRT14, CPXM1, ABR, CDAN1, SLC22A3, IRS1, RANBP9, CAST, S100A11, INSR, MS4A1, ASB16, YWHAQ, ASAP1, ABCG5, LCP2, TMPO, TUBA1A, ALCAM, ABL1, MEPE, C1QA, YWHAH, INS, NFS1, FCGR2A, CSF2RA, GPR45, BCL9, SOS1, MED14, PTPRO, NKX2-1, TUBB, PEBP1, PTPN12, SNX17, BTRC, RASA1, DLX4, RPL13, DOCK3, RABGAP1, DNM2, KITLG, SH3BGRL, DNASE1L2, C1QB, ATXN10, TUBA4A, LRRC59, INPP5D, SLC25A3, NELFB, SLC3A2, APC, MIA2, OSBPL5, ATRX, PHLDA3, PTK2, SORBS3, ATP5F1B, PCDHA7, GHR, DLGAP2, BCAR1, TLN2, BRCA2, TUSC2, ANKS1A, RTN4, MAP4, CDH5, PTPN1, DAG1, NPVF, FOXF2, ORC1, AKAP6, C6, BRPF3, ATP6V0C, DLGAP3, HOXC8, PDCD6IP, ERBIN, PLCG2, FCGR2C, ERBB2, SHANK2, ATP5F1C, SPEN, PAX3, GRB2, FES, CDKL5, PKP4, TLN1, SHC2, PUF60, PDGFRA, ABL2, FLNB, KRT1, BCL2L1, CDH2, TRIM39, PTPN3, APBB3, SYK, PTPRH, PARD3, C1S, IRS2, EPX, CP, DOK4, HCN4, CYTH1, SLA, GAD1, SH3BP1, AIRE, YWHAB, MED28, APBB2, DAAM1, DLGAP4, PTPN9, MUC1, LYN, NUMB, TULP4, LIG3, NR5A1, TMEM74B, CSMD2, EPHB4, TNK2, CUL7, PDGFA, CBY1, NXPH3, SHC3, AREG, STAT3, GRK2, EPS15, TGDS, MAPK8IP1, EFNB1, NEK3, PEX19, C1R, EFNA5, VPREB1, BLK, HSPA8, S100A4, RDX, CDC27, VPS13A, APBA3, CTNNB1, POLD1, SYNJ2, RUNX3, TERF1, ELK3, SLC5A1, FLACC1, CD22, CRKL, C1QC, IRS4, EFS, RTL8C, F2RL2, ACTN4, LTBP2, WASF1, APBB1, RPS6KB1, APOL5, RBX1, PALM2AKAP2, GNS, CDC42, SLC25A5, ERBB4, SGSM2, PDIA2, ITGAL, ABI2, SCG2, EGF, UBA1, SORBS1, SHANK3, HCN2, SEC13, MSH5, CNTNAP1, SNX3, PTK2B, TPX2, RHOB, CKAP5, DAPK1, EGFR, PIK3C2A, NGF, TGOLN2, NEK8, GRIP2, PTEN, SH2B3, SH2B1, NOTCH3, CACNA1F, TLR4, PIK3R2, ZC4H2, SH3KBP1, PTPN6, FAM110A, TTYH3, TRIM29, SLC24A1, HIPK3, CUL1, SFN, SKP1, RPS6KA4, RGS20, PTPRG, CSK, STAM2, CSF1R, EXTL3, PNN, RAD51, CYP4F2, FASTKD4, HNRNPF, SRC, PHB2, CENPA, GULP1, GH1, PRKCD, CTNNA1, NCK1, YWHAG, PRICKLE3, SH2D2A, H1-4, KIDINS220, HIC1, XPOT, PPP3CA, LEO1, GSX2, ARAF, GABBR1, CCKBR, FCGR3B, CNTFR, BRD4, MAPK8IP2, PTPRJ, ZFYVE9, SOS2, CDON, SUV39H2, CISH, SH2D1A, IGF1, KIT, SLC23A3, POLR1B, MAD2L1, UBE2D2, CLNK, DOK5, NUMBL, HCK, DKKL1, CHRD, PECAM1, PTPRK, SELENON, CRK, DTNBP1, FAU, CSDE1, LRP2, MAP4K1, KRT6A, SNX8, PKD1, STAT5B, JAK2, EEF1A1, WNK2, BAZ2A, ICAM3, TP73, SSTR2, PRLR, FYB1, CDCP1, FCGR2B, ITGB2, LGALS9, PRX, VAV1, SNX1, PIK3R1, CHAF1A, FKBP2, NTRK1, RET, EPHA2, SEMA7A, DOK6, GTF3A, ID4, GAB1, ERBB3, PDGFB, CMTM8, PDPK1, BMX, RIMS1, CAV2, RIN3, ATP1B1, GRB14, PTPRR, NBEA, TPSB2, SHC1, SF3B4, VAV2, IGF1R, LPL, PKP2, SGK1, TLR2, TCF7, PXN, UHMK1, PTK6, OGN, NFASC, KIFC2, RIN1, KRT17, DDX41, HOXC10, PDGFRB, MAPK3, APOA1, CELSR3, FANCA, RIN2, ACAP1, NCKAP5, ICAM1, RABGEF1, KMT2B, RPP38, FCGR3A, GSTZ1, HNRNPH1, YES1, CTNND1, DLGAP1, TXN, GTF2IRD1, FYN, ADAM15, P2RX7, ICAM2, PTPN4, CTNNBIP1, GRB10, EPB41L3, LEF1, TSKS, PTPRE, TGFA, TCF7L2, ANKS1B, HEXA, AHSG, FOXH1, ABI1, ATM, BMP8B, MYRIP, PLCG1, ECT2, ASAP2, CD2AP, DNM1, GLIS2

Column: srep00052-s2.xls-Module_5-Module_5
Caption: Supplementary InformationDataset 2
Genes (9): SNRNP40, DDR1, BEND5, NCK2, RGS2, PTPN11, TM4SF1, TTR, SNAPIN

Column: srep00052-s2.xls-Module_6-Module_6
Caption: Supplementary InformationDataset 2
Genes (8): ABCB6, PIK3R3, RING1, CD19, GC, DRAP1, AMBP, MBIP

Column: srep00052-s2.xls-Module_8-Module_8
Caption: Supplementary InformationDataset 2
Genes (32): DISP3, CA2, LIN7B, KCNMA1, GP9, SLC22A6, APPBP2, ANKZF1, ARHGEF11, DLG2, SLC22A11, ABCB11, USP42, SNTA1, EEF1G, KCNN4, ABCA1, DTNB, KCNJ5, SNTB2, UTRN, ABCC2, ABCC9, PANX1, ABCC1, DLG3, KCNJ11, SLC22A8, SNTB1, ABCC3, SLC12A3, ARHGEF12

Column: srep00052-s2.xls-Module_9-Module_9
Caption: Supplementary InformationDataset 2
Genes (10): KRTAP4-12, CCDC85B, KCTD17, AQP1, ADAMTSL4, TRIP6, CHP2, SLC9A1, EFEMP2, MDFI

Column: srep00052-s2.xls-Module_10-Module_10
Caption: Supplementary InformationDataset 2
Genes (12): GPC2, DPP8, CCR10, CXCL12, DPP4, CCL11, ADA, CCR4, CXCL11, CXCL2, CXCL9, CXCL10

Column: srep00052-s2.xls-Module_11-Module_11
Caption: Supplementary InformationDataset 2
Genes (6): NHERF1, OPRD1, OPRK1, GABARAP, GABARAPL1, OPRM1

Column: srep00052-s2.xls-Module_12-Module_12
Caption: Supplementary InformationDataset 2
Genes (34): GABRB3, GABRA1, UBQLN1, CHRNA4, GABRA5, GABRP, CACNA1G, NSF, GABRQ, UBQLN4, GABRR1, GABRG2, GABRE, GABRG3, GABRA2, GABRG1, GABRR3, FAAH, GABRA6, GABRA3, GABRR2, PRKACA, MME, GRIK2, GABRA4, GRIA2, CXCR2, CHRNA7, GRIA3, GABRB1, TSPO, GRIA1, GABRB2, GABRD

Column: srep00052-s2.xls-Module_19-Module_19
Caption: Supplementary InformationDataset 2
Genes (22): PDE5A, PDE4B, PDE4D, ADORA2B, PRKG1, NT5E, PDE4A, PDE11A, ITPR1, PDE4C, NAMPT, PDE6G, HBA1, ADORA3, ADORA2A, PDE3A, ADORA1, PDE7B, PDE7A, DISC1, AKAP12, PDE6H

Column: srep00052-s2.xls-Module_20-Module_20
Caption: Supplementary InformationDataset 2
Genes (42): PREX1, PIM1, PREX2, RHEB, DGKA, ABCG2, LIPF, AKT1S1, SEC14L3, MTOR, NCBP1, BRAF, PNLIP, TYK2, MAPKAP1, RHEBL1, TRIM41, EIF4E, DEPTOR, TELO2, RPS9, EIF3B, RPTOR, PRKCE, MLST8, PATJ, JAK1, SEC14L4, RAC1, SEC14L2, RPS6KA2, PRKCB, RICTOR, NCF1, PRKCA, PRR5, GIPC1, EIF2S1, UBC, PRR5L, AKAP5, RALBP1

Column: srep00052-s2.xls-Module_21-Module_21
Caption: Supplementary InformationDataset 2
Genes (30): KRT8, OSTF1, USP32, KRT18, IL1R1, NLRP1, IL1B, DMD, CLEC3B, DSP, NLRC4, RPS19, FGFR1, CLN5, FGF13, GJA1, FGFBP1, OTUD4, NOD2, RAF1, TJP1, CASP1, DNAJB6, FGF2, FGFR2, FGFR3, THRAP3, HSPA4L, FGFR4, IL1A

Column: srep00052-s2.xls-Module_22-Module_22
Caption: Supplementary InformationDataset 2
Genes (134): MTA1, PGR, SMAD2, RNF14, HDAC10, SMAD3, NCOA4, NCOA7, ING1, PRDX1, MBD1, MTA3, NCOR2, ASH2L, PSMB9, PARK7, DAXX, GRIP1, MYBL2, NQO1, MED17, HDAC1, PPP5C, APPL1, NOS3, STAT5A, SIN3A, RB1, SAFB2, PAGR1, SIN3B, SMARCA4, PNRC2, NCOA3, BCL11B, AHR, ESR2, ARNT, MDM2, ATAD2, GAK, IFI16, TGFB1I1, RBBP5, NR2F1, NCOA2, HCFC1, ETS1, PRMT2, JDP2, NCOA1, CHD9, RUVBL1, CCR5, NR1H4, MED1, RAN, BRMS1, CCND1, CYP11A1, PPP1CC, KAT7, TMPRSS3, HIF1A, KLK3, CIAO1, CNOT1, RFX5, TP53, CIRSR, FHL2, CTDSP2, CCNH, SUV39H1, MED25, AIP, HDAC2, KDM1A, CCL2, VAV3, MTA2, SRD5A1, CDK7, PIAS3, SMAD9, PRKD2, RCOR1, DDC, FOXM1, GNRHR, MED29, NCOA6, TMF1, MED8, JMJD1C, WDR5B, NOSTRIN, SMARCE1, SMARCC2, DEK, PA2G4, CCR2, PPARD, RAC3, NR2C2, CCNE1, EDF1, UBE3A, RXRA, BRCA1, NPM1, ADAM10, SMARCD1, AR, SPDEF, CUEDC2, FOXO3, SIRT1, NSD2, BAG1, BTF3, GTF2F1, EED, COL1A2, ESR1, PIAS1, THRA, FHL1, UBE2I, FOXO1, THRB, EP300, CCR1, ZBTB17

Column: srep00052-s2.xls-Module_23-Module_23
Caption: Supplementary InformationDataset 2
Genes (71): GSTP1, EIF4A2, PSMD11, RBM48, SNRPA1, DBH, UBR1, RPLP1, FEZ1, TUBB2A, PTPRS, ITSN1, KAT5, CHGB, PAFAH1B3, RARRES1, CHD3, DLST, ERG28, ALDH1A2, UBE2D4, ALDH2, IGSF21, STX1A, ITGB3BP, ALDH1A1, CEP126, UTP14A, TRDMT1, AGO3, ALOX12, PTPRN, PSME1, PFN2, GPRC5A, FANCI, NR0B1, RARA, MAPK14, RAB35, FHIT, RABAC1, ARL15, SUMO2, PLA2G2A, SERPINB9, MAP3K5, RORA, EPPK1, SLC35F6, RXRG, RIC8A, SAT1, UNC119, DDX24, TRAF2, LAMA4, EIF6, PTN, DENND10, C7orf25, RARG, SETDB1, CRMP1, PNO1, LRSAM1, RXRB, RPA2, HEATR1, TK1, SPOP

Column: srep00052-s2.xls-Module_24-Module_24
Caption: Supplementary InformationDataset 2
Genes (5): TIMP2, MMP2, LAMC2, OSBPL10, USP12

Column: srep00052-s2.xls-Module_25-Module_25
Caption: Supplementary InformationDataset 2
Genes (263): MAPK13, NFKBIA, DCP2, NOD1, PPP2R5E, PPM1B, MTNR1B, PSMD1, TSC22D4, RIOK3, RASSF1, CDK4, HTR1E, TRPV4, SGO2, SERPINA1, MTNR1A, TPT1, MAP3K3, NDRG1, RAD23B, CEP43, CDKN2A, IP6K2, MAOA, TRAF3IP3, PDIA3, NUAK2, PPP2R2C, CCT6A, EIF1B, PSMC3, MYC, FASN, PSMD6, PSMD7, NFKBIE, LRIF1, ACTB, SAP18, PSMB4, SLC2A1, PSMC5, PRR13, PSMB5, ZNF253, HPRT1, MARK4, TRADD, GZMA, YWHAZ, ARRB1, SNX6, PRTFDC1, MAT2A, TRAPPC3, PPP2R3B, PFDN2, STRN, USP14, XRCC5, TOP2B, ADRM1, NFKB2, SIK2, BCAR3, DARS1, STRIP1, PSMD10, PPFIA3, STK11, DSTYK, RACGAP1, CCT8, STK24, STK26, HSP90AB1, PSMB8, VBP1, MAP3K1, CTTNBP2, POMP, HSP90B1, RRM2B, AGTR1, EZH2, TAP1, TMBIM4, PAK2, PPP2R1B, SMURF2, PFDN5, CRYZ, PSMD8, PSMD5, CSNK2A1, TRAF6, PRAF2, CTTNBP2NL, ATG5, TCP1, PPFIA1, RELA, PFDN6, NTAQ1, MRPS26, DYNC1I1, STK25, CCT4, EIF2AK3, PSMB1, PRR14L, RIPK1, PRKAA1, ARF6, LSM1, PAX7, PSMB3, ACTR6, PSMA1, AKR1B1, USP25, CCT3, ATP6V1A, MAP3K8, PSMC4, STRN3, PPIA, TNIK, RPL7, KISS1R, PPP2R2D, PPP4C, WRAP73, EIF6, CSMD1, HSP90AA1, IKBKB, CDC37, PPP2R5B, IKBKE, ELF3, CYCS, PRKCI, SIRT3, ANKLE2, RRM1, TRIP13, AGTPBP1, MAP3K4, PSMA6, PINX1, SMAD1, CCNA1, PASK, PRSS23, TNFRSF1A, CALR, PSMC6, AGO4, POR, UBLCP1, PSMD14, S100A8, MOB4, RIPK2, TNFRSF10D, PSMB10, TAB2, PPP2R2B, CCT7, RAD23A, TUBB1, FGR, CASP4, ATP1A1, BAG6, IGBP1, RRM2, PDCD10, PPP2R2A, VHL, USPL1, TRAF1, ISYNA1, PPFIA2, PRKAB1, CHM, GABARAPL2, UCHL5, PPME1, PSMB7, FKBP8, TNFRSF1B, PSMB2, PTPA, EPB41, MAP3K7, HLA-E, PSMC1, PRR14, HUS1, STRN4, PAAF1, FANCC, STUB1, MAP3K14, NFKBIB, ZAP70, PPP2R5C, TAB1, PPP2R1A, PSMD2, TFE3, KAT2B, TGFBR1, CCT5, PSMA3, AGO2, RIPK3, ARRB2, FAM107A, PSMD13, ANXA2, SUPT5H, PTGES3, TBK1, PSMD4, CHUK, NFKB1, SGO1, PPP2R5D, NKD1, PRNP, CD40, FKBP1A, RIF1, PPP2CB, TSC22D1, PPP2CA, HLA-B, DOCK5, TNFRSF14, FTSJ1, IKBKG, EPRS1, GNAQ, MCC, CANX, DST, SPNS1, RPS3A, ILK, PSMA2, GLO1, SIKE1, NEK6, CCT2, SLMAP, APP, SSR1, ANXA1, PPP2R5A

Column: srep00052-s2.xls-Module_26-Module_26
Caption: Supplementary InformationDataset 2
Genes (5): IL6R, IL6ST, ZBTB16, SH3GL2, IL6
